Paper: PMC12478205
Gene lists read by software from the paper's tables and supplementary files (Rummagene). Names were converted to human gene symbols, whatever the organism studied; row order is not kept.

Column: v1.xml-Table_3-Nearest_Gene
Genes (10): CSNK2A1, EXOC6B, GDF10, GTF2H5, KCNH5, NFIA, NSG2, SMC1B, USP34, ZFP36L1

Column: v1.xml-Table_4-Gene
Genes (35): ABHD1, AGBL5, BPIFA3, CGREF1, CRTC1, EMILIN1, HARS1, HARS2, IK, KHK, MAPRE3, NPSR1, PCDHA1, PCDHA10, PCDHA11, PCDHA12, PCDHA13, PCDHA2, PCDHA3, PCDHA4, PCDHA5, PCDHA6, PCDHA7, PCDHA8, PCDHA9, PCDHAC1, RELT, RGS19, SGK2, SLC35F6, SLC4A9, TMCO6, TMEM214, WDR55, ZMAT2

Column: v1.xml-Table_5-Nearest_Gene
Genes (11): CA12, COL9A3, CRISPLD2, CSTPP1, HECW2, LSM7, NFIA, PGAM2, SREBF1, ST6GALNAC4, TMEM120B

Column: v1.xml-Table_6-Gene
Genes (12): ARMC5, C1QL1, CPEB1, CYB561, FBXW11, MDFIC, MPRIP, NFIA, PPM1E, RDH10, SFRP2, WNT10A
